Paper: PMC2819730
Gene lists read by software from the paper's tables and supplementary files (Rummagene). Names were converted to human gene symbols, whatever the organism studied; row order is not kept.

Column: v1.xml-Table_2-Gene_symbol
Genes (9): AGT HAUS5 METTL27 GRIPAP1 DMBT1 PTPN23 MT-CO1 MT-ND4 B3GNT3
